Paper: PMC12076239
Gene lists read by software from the paper's tables and supplementary files (Rummagene). Names were converted to human gene symbols, whatever the organism studied; row order is not kept.

Column: tau-14-04-1005.nxml-Table_1-Gene_name; tau-14-04-1005.nxml-Table_2-Genes
Genes (27): ACTL9, ADCY10, AK7, ARMC2, CEP112, CFAP43, CFAP65, CFAP69, CFTR, CHD7, CYP17A1, DNAH1, DNAH10, DNAH17, DNAH2, FSIP2, GATA4, NDNF, PMFBP1, SEMA3A, SEPTIN12, SHOC1, SPATA16, SPEF2, TSGA10, TTC21A, ZMYND15
